Paper: PMC4684645
Source: Rummagene, which extracts columns of genes from supplementary tables. Genes are given as human symbols even where the study used another organism, and not in the table's order.

Column: v1.xml-Table_2-Gene
Genes (15): MGST3, NQO1, ALDH3A1, GPX2, GSTP1, CBR3, FMO3, FMO2, GSTA1, CBR1, GSTT1, GSTM1, PRDX1, HSPA1A, GADD45G
